Paper: PMC8194313
Gene lists read by software from the paper's tables and supplementary files (Rummagene). Names were converted to human gene symbols, whatever the organism studied; row order is not kept.

Column: fgene-12-609174.nxml--Correlated_gene
Caption: = −0.34, Pearson = −0.36 were regarded as the potential downstream targets of METTL14 (**Table 2**)  The correlation between METTL14 and chemokines in ccRCCCCL5CCL17CXCL13CXCL1CXCL16CCL19CCL26CCL25CCL20CCL11CXCL2CXCL5CXCL6CCL15CCL21CXCL14CCL23CXCL4CCL4CCL3CXCL3CXCL8CCL22CCL18CCL13CCL1CCL2CCL27CCL7CXCL7CCL8CCL14CXCL17CXCL9CCL16CCL28CXCL12CXCL11CXCL10CCL24
Genes (40): CCL21, CCL23, PPBP, CCL14, CXCL13, CXCL14, CCL3, CXCL1, CCL4, CCL11, CCL7, CCL15, CXCL12, CCL17, CCL22, CCL20, CCL27, CCL13, CXCL9, CCL28, CCL18, CXCL5, CXCL11, CXCL2, CXCL3, CCL26, CCL24, CXCL10, PF4, CCL5, CXCL6, CCL2, CCL19, CCL1, CCL25, CXCL8, CCL16, CXCL17, CCL8, CXCL16
